Source: Rummagene, which extracts columns of genes from supplementary tables. Genes are given as human symbols even where the study used another organism, and not in the table's order.

Genes (22): TCEAL3, NBEA, CEP95, DBI, HLA-E, MRPL46, PBXIP1, SCN1B, ADGRB2, SMUG1, DAGLA, NDUFA2, LRRC73, SOWAHA, PRR5, ERBB3, MAP7, ATP6V1C1, RPL34, APBB1, LARP1, ASH2L
Column: 41598_2017_Article_17322.nxml--Unnamed_6
Caption: unique categorizations for 22 modules in the domain of biological processes (summarized in Table **1**)  Summary of WGCNA analysiskTotalPBXIP1NBEABAI2NDUFA2ASH2LRPL34APBB1CEP95ATP6V1C1SOWAHAHLA-EDAGLAMAP7DBISMUG1AX747516LRRC73ERBB3PRR5TCEAL3SCN1BLARP1MRPL46

Paper: PMC5715102
